Paper: PMC6044208
Gene lists read by software from the paper's tables and supplementary files (Rummagene). Names were converted to human gene symbols, whatever the organism studied; row order is not kept.

Column: v1.xml-Table_2-Gene
Genes (38): SLC51B SAR1B SLC5A1 RFX6 SKIC2 STX3 ADAM17 SLC39A4 STXBP2 DGAT1 SLC9A3 GUCY2C SPINT2 EGFR ARX SKIC3 FOXP3 TMPRSS15 PCSK1 LRBA LCT TERT CD55 XIAP SLC26A3 ICOS MYO5B EPCAM ANGPTL3 TREH APOB SI PLVAP KMT2D SLC10A2 NEUROG3 TTC7A CTLA4
